Gene lists read by software from the paper's tables and supplementary files (Rummagene). Names were converted to human gene symbols, whatever the organism studied; row order is not kept.

Genes (121): TP53I11, AZU1, LGR6, LY86, GSTM2, SMIM14, POU2AF1, OAS1, COBLL1, RPL9, TM7SF3, IFI30, ANXA2, MERTK, HLA-DMB, DHX58, TPSD1, SIGLEC5, TFEB, GOLGA8B, CLC, SPARC, ZNF33A, CLN8, PTGIR, TCEAL4, PLD3, JCHAIN, PMM1, LILRB4, HVCN1, MMP17, SUSD3, ANKRD27, UHRF1, SLC39A8, LTBP4, GATA2, HBG1, FCER2, TMEM176B, TMEM116, MAP7, SPIB, SHANK1, NKG7, IRF7, IFITM3, PTK2, PDZD8, EPSTI1, GOLGA8A, HLA-DQA2, SPINK2, CRHBP, MEIS1, RCAN1, DEFA1, HSPB1, CARD11, HBG2, ADAMTS10, MLLT3, TASL, PCSK6, ABLIM1, PLD1, MYCN, ITGB7, ISG20, DACH1, PIK3C2B, GTSF1, ALS2, FCGR2B, VPREB1, SLC18A2, LAPTM4B, HCAR2, HCAR3, DLK1, H2BC21, ZSWIM1, RGS3, AIG1, SF3B4, NCF1, GZMB, AFF3, MX1, IL1R2, PPBP, TSPAN7, EHD2, ZBTB16, NIBAN3, S100A11, ALOX15B, GABRE, UNC93B1, CD163, HELZ2, VWF, CACNB1, MILR1, GALC, UNC119B, ICA1, SLC40A1, CSF1R, NET1, ATP10A, ADAMTS2, CD24, FAAH, SPNS3, HPGD, MPO, BLNK, OAS2, RUBCN
Column: 41598_2019_56472_MOESM2_ESM.xlsx-S_Table_4-S_Table_4_Differentially_expressed_EBV_associated_genes_independent_of_survival
Caption: days (P = 0.00013 Kaplan Meier, Bonferroni-corrected P = 0.02, Fig. 3A, Supplementary Table **S1**)  All Supplemental Tables

Paper: PMC6937232
